Paper: PMC8994511 (part 8 of 8)
Source: Rummagene, which extracts columns of genes from supplementary tables. Genes are given as human symbols even where the study used another organism, and not in the table's order.

Column: NIHMS1780714-supplement-4.xlsx-TS3A_lncRNA_mRNA_correl_all-Unnamed_3
Caption: of the regulatory potential of individual lncRNAs in the cooperative dynamics of gene activation (**Tables S3A**)
Genes (575): AARSD1 ABCA2 ABHD12B ABHD17A ABHD8 ACADVL ACAP1 ACD ADGRA2 ADGRB2 ADGRE2 ADGRE5 AGPAT2 AGRN AKR1A1 AKT1 ALG12 ALKBH7 ALYREF AMDHD2 ANAPC11 ANO9 AP1M2 APC2 APOBEC3A APOBEC3G ARFGAP2 ARHGAP4 ARHGEF1 ARHGEF19 ARL2 ARL6IP4 ASPSCR1 ATAD3A ATAD3B ATG101 ATP6V0B ATP6V0D1 AXIN1 B3GNT9 B4GALT2 BABAM1 BAIAP3 BCKDHA BCL11B BEGAIN BLOC1S1 BLVRB BOLA2B BORCS5 BRME1 BTBD2 BTBD6 C16orf86 C2 C5AR1 CACNA1I CACTIN CAMK2N1 CAPN1 CARMIL2 CCDC102A CCDC107 CCDC134 CCDC137 CCDC183 CCDC24 CCDC78 CCDC9 CCHCR1 CCL5 CD151 CD2BP2 CD320 CD68 CD79A CD79B CDAN1 CDC37 CDK10 CDK2 CDT1 CEND1 CENPS-CORT CFAP119 CHLSN CHTF18 CIB1 CIDEB CKB CLCN7 CLEC4F CLIC3 CLPP CMPK2 CNTD1 CNTROB COL18A1 COL6A2 COMTD1 CORO6 CPA5 CPTP CRACR2B CTSW CYB561 CYB5D1 CYP4F3 DAPK3 DCAF15 DCTPP1 DDA1 DDOST DDT DDX39A DDX49 DECR2 DEGS2 DENND6B DERL3 DGCR6 DHX58 DIPK1B DMAP1 DNAH2 DNAJC5 DNASE1L1 DNLZ DPP7 DPP9 DRAP1 E4F1 ECI1 EDF1 EEF2 EGLN2 EIF3G EIF4EBP1 EIF5A ELOB ELP5 EMC9 EMILIN1 ENKD1 EPOP EPS8L2 ESPN FAAH FAAP100 FAHD1 FAM20C FAM234A FAM32A FAM3A FANK1 FBXO24 FBXO45 FBXW5 FCHO1 FDX2 FDXR FES FLNA FRMD8 FSD1 FUOM FUT7 G6PD GALNT6 GAMT GCAT GCHFR GET3 GFER GHDC GIPC1 GLI4 GLIPR2 GNB2 GOLGA6L22 GPS1 GPSM1 GRAP GTPBP3 GUK1 H3C6 H4C5 HAGHL HAPSTR1 HBA1 HBA2 HBM HBQ1 HDDC3 HDGFL2 HELZ2 HES6 HID1 HILPDA HLA-C HRAS HSD11B2 ICAM3 IFI30 IFITM1 IFITM2 IL17RA IL17RC IL27RA INO80B INSL3 INTS1 IPO13 IRF3 IRF7 IRF9 ISG15 ITPKC IZUMO4 JAZF1 JMJD8 JUNB KCNN3 KCTD19 KEAP1 KHK KIFC3 KLF16 KLHL11 KLHL17 KLHL25 KLHL33 KRTCAP2 LAGE3 LAMTOR4 LAT LCN12 LDHD LENG1 LGALS1 LGALS3BP LILRA4 LIME1 LITAF LMF1 LMF2 LOC400499 LRCH4 LRP4 LRRC45 LRRC56 LSM7 LST1 LTB LTB4R2 LY6E LY6G6F MAD1L1 MAMDC4 MAN1B1 MAP1S MAP2K2 MAP3K10 MAPK11 MAPK3 MAPKAPK3 MATK MBD3 MBLAC1 MC1R MCRIP1 MCRIP2 MED16 METTL26 MFSD12 MICA MID1IP1 MIGA2 MLC1 MLST8 MPG MPND MPV17L2 MRFAP1L1 MRM1 MRPL28 MRPL34 MRPL49 MVP MYBPC3 MYDGF MYL6 MYL6B NAGLU NAT9 NCF1 NDUFA7 NDUFB7 NDUFS6 NECAB1 NEDD8-MDP1 NELFB NENF NEU1 NEURL1 NFKBIL1 NHLRC4 NINJ2 NLE1 NLRP12 NLRP6 NOL12 NOP53 NOP9 NOSIP NR2F6 NR4A1 NRL NSUN5 NT5C NTHL1 NTMT1 NUBP2 NUDT14 NYNRIN OAZ1 OBSCN OGFOD2 OGFR OSBPL7 P3H4 PAGR1 PAK2 PAXX PCNX3 PCP2 PDXP PDZK1IP1 PFKL PFN1 PGAP6 PGF PGGHG PGLS PGPEP1 PHETA2 PHPT1 PICK1 PIDD1 PIGQ PIH1D1 PILRB PKD1 PKN1 PLAG1 PLAU PLD3 PLD4 PLEKHJ1 PLET1 PLIN4 PLXNB2 PMM1 PMVK PNKP PNPLA2 POLR2F PPDPF PPM1J PPP1R27 PPP1R35 PPP2R2C PRR29 PRSS36 PRSS8 PRX PSEN2 PSMB10 PSMC3 PSMC4 PSMD3 PSMD9 PSMG3 PTGDR2 PTGES3L-AARSD1 PTPA PTPN14 PTPRF PTPRR PWP2 PYCARD PYGB R3HCC1 R3HDM4 RABGGTA RAD23A RANGRF RAP2B RARA RASSF3 RASSF7 RBBP9 RDH5 RENBP REX1BD RGS19 RHBDF1 RHOC RHOT2 RHPN1 RIC8A RMI1 RNASEH2A RNF31 RNH1 RPL13 RPL17-C18orf32 RPL18A RPL36 RPLP0 RPLP2 RPS15 RPS19 RPS2 RPS26 RPS5 RPUSD1 RRAS RSL24D1 RUSC2 S1PR2 SBF1 SBNO2 SCAMP3 SCN1A SCNN1D SCRN2 SCYL1 SELENOW SENP3 SEPTIN1 SERHL2 SGSM2 SH3BP1 SH3GL1 SHANK2 SHKBP1 SIGIRR SIPA1 SIRT6 SLC16A3 SLC25A22 SLC25A29 SLC2A4RG SLC35G6 SLC39A3 SLC44A4 SLC6A12 SLC6A4 SLX9 SMARCD2 SNU13 SNX22 SPATA31E1 SPDYE10 SPDYE8 SPDYE9 SPINT1 SPNS1 SPOCD1 SPRN SRRM2 SS18L2 SSBP4 SSNA1 STAP2 STAT5A STUB1 SULT1A4 SYNGR2 SYTL1 TBL3 TCEA2 TCF25 TEAD3 TELO2 TFPT TGM1 THAP3 THEM6 TIMM13 TIMM17B TIMM44 TIPE1 TM7SF2 TM9SF1 TMC6 TMEM141 TMEM222 TMEM259 TMEM91 TMIGD2 TNFSF10 TNFSF13 TNK1 TOMM22 TOR1B TPPP3 TPRG1L TRABD2B TRAF2 TRAF7 TSC22D4 TSKS TSNAXIP1 TSPAN4 TSR3 TUBA1C TUBB1 TUBB4B TUBGCP6 TWSG1 TYMP TYROBP U2AF1L4 UBA52 UBXN6 UCKL1 UNC45A UQCR11 UROD USP20 VARS1 VKORC1 VPS18 VPS37C VPS51 WDR24 WDR54 WDR83 WIPF2 XAB2 YJU2 ZBP1 ZBTB17 ZBTB48 ZC3H10 ZDHHC1 ZDHHC7 ZFPM1 ZGLP1 ZGPAT ZKSCAN7 ZMAT5 ZNF134 ZNF304 ZNF316 ZNF319 ZNF324 ZNF337 ZNF446 ZNF460 ZNF469 ZNF512B ZNF527 ZNF551 ZNF624 ZNF764 ZNF768 ZNF770 ZNF790 ZNF791 ZNF8 ZNF805 ZSWIM8

Column: NIHMS1780714-supplement-4.xlsx-TS3A_lncRNA_mRNA_correl_all-Unnamed_4
Caption: of the regulatory potential of individual lncRNAs in the cooperative dynamics of gene activation (**Tables S3A**)
Genes (575): AARSD1 ABCA2 ABHD12B ABHD17A ABHD8 ACADVL ACAP1 ACD ADGRA2 ADGRB2 ADGRE2 ADGRE5 AGPAT2 AGRN AKR1A1 AKT1 ALG12 ALKBH7 ALYREF AMDHD2 ANAPC11 ANO9 AP1M2 APC2 APOBEC3A APOBEC3G ARFGAP2 ARHGAP4 ARHGEF1 ARHGEF19 ARL2 ARL6IP4 ASPSCR1 ATAD3A ATAD3B ATG101 ATP6V0B ATP6V0D1 AXIN1 B3GNT9 B4GALT2 BABAM1 BAIAP3 BCKDHA BCL11B BEGAIN BLOC1S1 BLVRB BOLA2B BORCS5 BRME1 BTBD2 BTBD6 C16orf86 C2 C5AR1 CACNA1I CACTIN CAMK2N1 CAPN1 CARMIL2 CCDC102A CCDC107 CCDC134 CCDC137 CCDC183 CCDC24 CCDC78 CCDC9 CCHCR1 CCL5 CD151 CD2BP2 CD320 CD68 CD79A CD79B CDAN1 CDC37 CDK10 CDK2 CDT1 CEND1 CENPS-CORT CFAP119 CHLSN CHTF18 CIB1 CIDEB CKB CLCN7 CLEC4F CLIC3 CLPP CMPK2 CNTD1 CNTROB COL18A1 COL6A2 COMTD1 CORO6 CPA5 CPTP CRACR2B CTSW CYB561 CYB5D1 CYP4F3 DAPK3 DCAF15 DCTPP1 DDA1 DDOST DDT DDX39A DDX49 DECR2 DEGS2 DENND6B DERL3 DGCR6 DHX58 DIPK1B DMAP1 DNAH2 DNAJC5 DNASE1L1 DNLZ DPP7 DPP9 DRAP1 E4F1 ECI1 EDF1 EEF2 EGLN2 EIF3G EIF4EBP1 EIF5A ELOB ELP5 EMC9 EMILIN1 ENKD1 EPOP EPS8L2 ESPN FAAH FAAP100 FAHD1 FAM20C FAM234A FAM32A FAM3A FANK1 FBXO24 FBXO45 FBXW5 FCHO1 FDX2 FDXR FES FLNA FRMD8 FSD1 FUOM FUT7 G6PD GALNT6 GAMT GCAT GCHFR GET3 GFER GHDC GIPC1 GLI4 GLIPR2 GNB2 GOLGA6L22 GPS1 GPSM1 GRAP GTPBP3 GUK1 H3C6 H4C5 HAGHL HAPSTR1 HBA1 HBA2 HBM HBQ1 HDDC3 HDGFL2 HELZ2 HES6 HID1 HILPDA HLA-C HRAS HSD11B2 ICAM3 IFI30 IFITM1 IFITM2 IL17RA IL17RC IL27RA INO80B INSL3 INTS1 IPO13 IRF3 IRF7 IRF9 ISG15 ITPKC IZUMO4 JAZF1 JMJD8 JUNB KCNN3 KCTD19 KEAP1 KHK KIFC3 KLF16 KLHL11 KLHL17 KLHL25 KLHL33 KRTCAP2 LAGE3 LAMTOR4 LAT LCN12 LDHD LENG1 LGALS1 LGALS3BP LILRA4 LIME1 LITAF LMF1 LMF2 LRCH4 LRP4 LRRC45 LRRC56 LSM7 LST1 LTB LTB4R2 LY6E LY6G6F MAD1L1 MAMDC4 MAN1B1 MAP1S MAP2K2 MAP3K10 MAPK11 MAPK3 MAPKAPK3 MATK MBD3 MBLAC1 MC1R MCRIP1 MCRIP2 MED16 METTL26 MFSD12 MICA MID1IP1 MIGA2 MLC1 MLST8 MPG MPND MPV17L2 MRFAP1L1 MRM1 MRPL28 MRPL34 MRPL49 MVP MYBPC3 MYDGF MYL6 MYL6B NAGLU NAT9 NCF1 NDUFA7 NDUFB7 NDUFS6 NECAB1 NEDD8-MDP1 NELFB NENF NEU1 NEURL1 NFKBIL1 NHLRC4 NINJ2 NLE1 NLRP12 NLRP6 NOL12 NOP53 NOP9 NOSIP NPEPL1 NR2F6 NR4A1 NRL NSUN5 NT5C NTHL1 NTMT1 NUBP2 NUDT14 NYNRIN OAZ1 OBSCN OGFOD2 OGFR OSBPL7 P3H4 PAGR1 PAK2 PAXX PCNX3 PCP2 PDXP PDZK1IP1 PFKL PFN1 PGAP6 PGF PGGHG PGLS PGPEP1 PHETA2 PHPT1 PICK1 PIDD1 PIGQ PIH1D1 PILRB PKD1 PKN1 PLAG1 PLAU PLD3 PLD4 PLEKHJ1 PLET1 PLIN4 PLXNB2 PMM1 PMVK PNKP PNPLA2 POLR2F PPDPF PPM1J PPP1R27 PPP1R35 PPP2R2C PRR29 PRSS36 PRSS8 PRX PSEN2 PSMB10 PSMC3 PSMC4 PSMD3 PSMD9 PSMG3 PTGDR2 PTGES3L-AARSD1 PTPA PTPN14 PTPRF PTPRR PWP2 PYCARD PYGB R3HCC1 R3HDM4 RABGGTA RAD23A RANGRF RAP2B RARA RASSF3 RASSF7 RBBP9 RDH5 RENBP REX1BD RGS19 RHBDF1 RHOC RHOT2 RHPN1 RIC8A RMI1 RNASEH2A RNF31 RNH1 RPL13 RPL17-C18orf32 RPL18A RPL36 RPLP0 RPLP2 RPS15 RPS19 RPS2 RPS26 RPS5 RPUSD1 RRAS RSL24D1 RUSC2 S1PR2 SBF1 SBNO2 SCAMP3 SCN1A SCNN1D SCRN2 SCYL1 SELENOW SENP3 SEPTIN1 SERHL2 SGSM2 SH3BP1 SH3GL1 SHANK2 SHKBP1 SIGIRR SIPA1 SIRT6 SLC16A3 SLC25A22 SLC25A29 SLC2A4RG SLC35G6 SLC39A3 SLC44A4 SLC6A12 SLC6A4 SLX9 SMARCD2 SNU13 SNX22 SPATA31E1 SPDYE10 SPDYE8 SPDYE9 SPINT1 SPNS1 SPOCD1 SPRN SRRM2 SS18L2 SSBP4 SSNA1 STAP2 STAT5A STUB1 SULT1A4 SYNGR2 SYTL1 TBL3 TCEA2 TCF25 TEAD3 TELO2 TFPT TGM1 THAP3 THEM6 TIMM13 TIMM17B TIMM44 TIPE1 TM7SF2 TM9SF1 TMC6 TMEM141 TMEM222 TMEM259 TMEM91 TMIGD2 TNFSF10 TNFSF13 TNK1 TOMM22 TOR1B TPPP3 TPRG1L TRABD2B TRAF2 TRAF7 TSC22D4 TSKS TSNAXIP1 TSPAN4 TSR3 TUBA1C TUBB1 TUBB4B TUBGCP6 TWSG1 TYMP TYROBP U2AF1L4 UBA52 UBXN6 UCKL1 UNC45A UQCR11 UROD USP20 VARS1 VKORC1 VPS18 VPS37C VPS51 WDR24 WDR54 WDR83 WIPF2 XAB2 YJU2 ZBP1 ZBTB17 ZBTB48 ZC3H10 ZDHHC1 ZDHHC7 ZFPM1 ZGLP1 ZGPAT ZKSCAN7 ZMAT5 ZNF134 ZNF304 ZNF316 ZNF319 ZNF324 ZNF337 ZNF446 ZNF460 ZNF469 ZNF512B ZNF527 ZNF551 ZNF624 ZNF764 ZNF768 ZNF770 ZNF790 ZNF791 ZNF8 ZNF805 ZSWIM8

Column: NIHMS1780714-supplement-4.xlsx-TS3B_lncRNA_mRNA_correl__p_0_01-Unnamed_3; NIHMS1780714-supplement-4.xlsx-TS3B_lncRNA_mRNA_correl__p_0_01-Unnamed_4
Caption: of the regulatory potential of individual lncRNAs in the cooperative dynamics of gene activation (**Tables S3A**)
Genes (30): CD2BP2 DDX49 E4F1 IFITM2 LILRA4 LRCH4 MAPK3 MBD3 MPV17L2 NUBP2 OAZ1 PAXX PDXP PHPT1 PMM1 PPP1R35 REX1BD RIC8A RPS15 RPS5 SBNO2 SEPTIN1 SPDYE10 SPDYE9 TBL3 TELO2 TRAF2 UBA52 ZNF446 ZNF469

Column: NIHMS1780714-supplement-4.xlsx-TS3B_lncRNA_mRNA_correl__p_0_01-Unnamed_11; NIHMS1780714-supplement-4.xlsx-TS3B_lncRNA_mRNA_correl__p_0_01-Unnamed_12
Caption: of the regulatory potential of individual lncRNAs in the cooperative dynamics of gene activation (**Tables S3A**)
Genes (133): ADGRB2 AMDHD2 ARL2 ATAD3A ATAD3B BCL11B BTBD6 CACTIN CAPN1 CCDC183 CCDC9 CD2BP2 CDT1 CIB1 CIDEB CLIC3 COL6A2 CTSW CYB5D1 DCTPP1 DDX39A DDX49 DIPK1B E4F1 EPS8L2 ESPN FAAP100 FAM20C FRMD8 GCHFR GET3 GHDC GUK1 HDDC3 HRAS IFITM2 JUNB KLHL17 LAT LCN12 LILRA4 LMF2 LRCH4 MAMDC4 MAN1B1 MAPK3 MAPKAPK3 MBD3 MC1R MCRIP1 MED16 MLST8 MPV17L2 MVP NELFB NENF NINJ2 NLRP6 NOP9 NTMT1 NUBP2 NUDT14 OAZ1 OBSCN PAGR1 PAXX PDXP PGGHG PHPT1 PIDD1 PLEKHJ1 PMM1 PPDPF PPP1R27 PPP1R35 PTPA RABGGTA RARA RASSF7 RENBP REX1BD RHOC RIC8A RNASEH2A RNF31 RNH1 RPL17-C18orf32 RPS15 RPS5 SBF1 SBNO2 SCAMP3 SCNN1D SCYL1 SENP3 SEPTIN1 SGSM2 SIGIRR SIPA1 SLC25A22 SLC25A29 SLC2A4RG SPDYE10 SPDYE8 SPDYE9 SPINT1 SPRN SSNA1 TBL3 TELO2 THAP3 THEM6 TM7SF2 TM9SF1 TMC6 TMEM141 TMEM259 TMEM91 TNFSF10 TRAF2 TRAF7 TUBA1C TUBGCP6 UBA52 USP20 VPS18 VPS51 ZDHHC7 ZFPM1 ZNF316 ZNF446 ZNF469 ZSWIM8

Column: NIHMS1780714-supplement-4.xlsx-TS3B_lncRNA_mRNA_correl__p_0_01-Unnamed_18; NIHMS1780714-supplement-4.xlsx-TS3B_lncRNA_mRNA_correl__p_0_01-Unnamed_19
Caption: of the regulatory potential of individual lncRNAs in the cooperative dynamics of gene activation (**Tables S3A**)
Genes (61): AARSD1 ADGRA2 ALYREF CCDC137 CCDC183 CCDC24 CD2BP2 CFAP119 DDX49 E4F1 GCAT GPS1 HAPSTR1 IFI30 IFITM2 INO80B IPO13 LGALS1 LILRA4 LRCH4 MAMDC4 MAPK3 MBD3 METTL26 MLST8 MPV17L2 NDUFS6 NTMT1 NUBP2 OAZ1 PAXX PDXP PGGHG PHPT1 PMM1 POLR2F PPP1R35 PTGES3L-AARSD1 RASSF7 REX1BD RIC8A RPS15 RPS5 SBNO2 SEPTIN1 SNU13 SPDYE10 SPDYE9 SPNS1 SSBP4 TBL3 TELO2 TIMM44 TRAF2 TSC22D4 TSPAN4 UBA52 UQCR11 ZNF446 ZNF469 ZNF768
